Paper: PMC7313052
Gene lists read by software from the paper's tables and supplementary files (Rummagene). Names were converted to human gene symbols, whatever the organism studied; row order is not kept.

Column: ijms-21-04146.nxml--Cluster
Caption: Protein Data Bank (PDB): 72 of SERCA1a, two of SERCA2a and two of SERCA2b. **Table A1**  Published SERCA structures classified using RMSD-based clustering analysisC1C2C3C3 bC3 aC4C5C5 aC6ND
Genes (6): C2, C3, C4A, C5, C6, NDP
